Paper: PMC8752770
Gene lists read by software from the paper's tables and supplementary files (Rummagene). Names were converted to human gene symbols, whatever the organism studied; row order is not kept.

Column: 41467_2021_27934_MOESM4_ESM.xlsx-Figure_1f-Unnamed_4
Genes (118): DGAT1 FBXW7 APOC3 SLC25A27 FABP3 RBP1 ADORA1 PNPLA3 RORA ABHD5 SOAT1 ASGR2 C1QTNF3 ABCA2 NPC2 MALL NR5A2 PLA2G10 HNF4A NPC1 ANGPTL3 LDLR FGFR4 TMEM97 ABCG8 PCSK9 APOE APOM SESN2 ACOXL CYP7B1 APOA1 LPL APOA5 USF2 MED13 PRKAA1 INSIG1 APOC2 GPIHBP1 NUS1 NR1H2 SCARB1 ABCG1 MYLIP HDAC9 COMMD9 SEC24A SIRT1 NR1D1 APOA4 PNPLA2 LCAT G6PC1 PNPLA5 DGAT2 LDLRAP1 RCN3 IRS2 CERT1 APOA2 ACSM3 PLSCR3 CYP7A1 LIPC GCKR APOB ACOX2 XBP1 ZBTB20 IL18 ABCA12 TTC39B NFE2L1 ABCB4 MLXIPL MTTP CAV3 MALRD1 EHD1 GPAM ABCA1 ACSM1 GOT1 PNPLA1 CAV1 SREBF2 RTN4 NR1H3 ABCD1 EPHX2 ANGPTL8 FABP4 PPARG SOAT2 NR1D2 NR1H4 CYP39A1 POLD1 GIP FITM2 ORMDL3 ORMDL1 ABHD4 THADA LIMA1 ABHD8 ABCG5 ACOX3 ANGPTL4 ORMDL2 LIPG ACACA PRKAA2 GRAMD1B LRP5 CEBPA LAMTOR1

Column: 41467_2021_27934_MOESM4_ESM.xlsx-Figure_1g-Unnamed_4
Genes (44): APOA2 FABP2 ABCG8 PLA2G2A PLA2G2F ABCA1 PLA2G12A GOT2 CD36 PLA2G5 NPC1L1 PLA2G10 PNLIP PLPP1 CEL PLPP2 PLA2G1B PLA2G2E LDLR APOB LIPF SOAT2 PLPP3 PNLIPRP2 APOA4 MTTP APOA1 FABP1 SLC27A4 SCARB1 MOGAT2 APOA5 PLA2G12B PLA2G3 AGPAT2 PNLIPRP1 PLA2G2C AGPAT1 ABCG5 DGAT2 PLA2G2D ACAT2 CLPS DGAT1

Column: 41467_2021_27934_MOESM4_ESM.xlsx-Figure_1h-Unnamed_4
Genes (65): EHD1 DGAT2 FBXW7 SCARB1 ITGAV PPARA MEST IL6 TTC39B PLA2G10 PTPN2 FITM1 ABCA1 DYSF LPL B4GALNT1 FITM2 NR1H3 LEP OSBPL8 OSBPL11 PPARG CRY1 TNF VSTM2A PNPLA2 APOA1 ZC3H12A IL1B HEXB NFKB1 FTO ACACB SOAT1 ENPP1 APOB PLIN5 GM2A IKBKE MSR1 C3 BSCL2 ANGPTL3 FFAR2 CIDEA ITGB3 DGAT1 STARD4 ALKBH7 CAV1 ACVR1C HILPDA ABHD5 PPARD APOE SIRT1 SREBF2 NFKBIA PLIN2 STAT5B ABCG1 CD36 NR1H2 NRIP1 CRP
